Paper: PMC11844156
Source: Rummagene, which extracts columns of genes from supplementary tables. Genes are given as human symbols even where the study used another organism, and not in the table's order.

Column: 12885_2025_Article_13532.nxml-Table_1-Primer
Genes (11): SMAD1, ADAM10, UBE2D3, METTL14, USO1, ATF2, ZFYVE9, NFKB1, PPM1D, CCM2, FRS2
